Paper: PMC12876108
Gene lists read by software from the paper's tables and supplementary files (Rummagene). Names were converted to human gene symbols, whatever the organism studied; row order is not kept.

Column: 428_2025_Article_4296.nxml-Table_6-Gene_s
Genes (8): VHL, GCGR, CDKN1B, NF1, MAX, MEN1, MAFA, PRKAR1A

Column: 428_2025_Article_4296.nxml-Table_6-Encoded_protein
Genes (6): MAX, GCGR, VHL, RET, PRKAR1A, MAFA
